Source: Rummagene, which extracts columns of genes from supplementary tables. Genes are given as human symbols even where the study used another organism, and not in the table's order.

Genes (5): CTLA4, CD276, PDCD1LG2, LAG3, CD274
Column: fimmu-05-00074.nxml--Target
Caption: a list of immune-checkpoint targeting antibodies that are currently in clinical trial see Table **1**  The most advanced clinically evaluated immune-checkpoint blocking antibodiesCTLA-4PD1PDL1PDL2B7-H3LAG3

Paper: PMC3932422
